Gene lists read by software from the paper's tables and supplementary files (Rummagene). Names were converted to human gene symbols, whatever the organism studied; row order is not kept.

Genes (9): CDKAL1, ZNF257, SND1, TYRO3, CORO2B, FSCN3, PAX4, KCNQ1, PSMD3
Column: 41598_2025_Article_13391.nxml-Table_1-Gene; 41598_2025_13391_MOESM1_ESM.docx-5-Gene; 41598_2025_13391_MOESM1_ESM.docx-9-Gene

Paper: PMC12332094
